Source: Rummagene, which extracts columns of genes from supplementary tables. Genes are given as human symbols even where the study used another organism, and not in the table's order.

Genes (26): C20orf204, CAPN6, CES1, CLSTN2, COL9A3, CTNNA2, DRD2, EEF1A2, F7, HAS1, HOXD11, KLK4, L1CAM, MAGEA11, MAGEB17, OBP2B, PLIN1, PLIN4, PTPRN, RPRM, SBSN, SCG3, SERPINA10, SLC38A11, SLC38A3, WIF1
Column: tcr-15-10-756-supplementary.pdf-3-PRSS56

Genes (26): AMELX, ATP1A2, AVPR2, BEX2, CAMKV, CARD11, CARTPT, CEL, CELF3, COL2A1, CPN1, GRPR, HAND1, HCN2, HOXD10, INHBB, IZUMO2, NALF2, NINL, NPTXR, PCDH19, R3HDML, RASL10B, THBS4, UCHL1, WASF3
Column: tcr-15-10-756-supplementary.pdf-4-CPLX2

Genes (26): BRSK2, CLDN20, CRABP1, DUSP9, ENPP3, F10, FABP1, FRMD1, GDPD5, GFRA3, HIF3A, KCNK17, MEX3A, MYH7B, NGFR, NPTX2, PAH, PCP4L1, PRSS48, RIPPLY3, SALL4, SERPINA6, SLC35D3, SOX1, SPEG, SULT4A1
Column: tcr-15-10-756-supplementary.pdf-5-MAGEE1

Genes (24): ADRA2C, CASQ2, DPYSL4, EPHB6, FOXC2, FREM1, GNG4, HCAR1, HSPB6, IGF2, LIN7A, MMP24, NMNAT2, NRXN2, PABPC1L, PMFBP1, SHISA6, SLC1A7, SMOC2, TBX18, TSPEAR, ZNF337, ZNF662, ZNF853
Column: tcr-15-10-756-supplementary.pdf-6-CHRDL1

Genes (9): CXCL17, DKK1, ENPP5, ESYT3, IRX5, KRT8, MELTF, PLEK2, RHOV
Column: tcr-15-10-756-supplementary.pdf-7-Table_S5_9_Pivotal_genes_and

Genes (21): ATP1B1, CD24, CD74, CEACAM5, CEACAM6, COXFA4L3, CXCL1, CXCL2, CXCL3, DDIT4, FABP1, FABP5, LEFTY1, LYZ, PGK1, PIGR, PLCB4, PLP2, S100A6, SAT1, TM4SF1
Column: tcr-15-10-756-supplementary.pdf-7-Unnamed_0

Genes (26): ANXA2, ASS1, CD55, CLDN2, EIF1AX, FTL, GPRC5A, H2AZ1, IFI27, IL2RG, KLF2, LDHA, LGALS3, NCOA7, NFKBIA, PLAUR, PPA1, PRDX4, S100A11, SLC25A5, SNRPD2, SOD1, SOD3, TMSB4X, ZFP36, ZNF703
Column: tcr-15-10-756-supplementary.pdf-8-CLDN3

Genes (25): AGR2, ASCL2, ATP10B, BEX3, COX5A, CTSS, DSG2, GAPDH, IER2, IFI16, IGFBP2, INAVA, KIZ, MTURN, OTULINL, PDHA1, POF1B, RAB11FIP1, RPL32, RPS26, S100A14, SUB1, SYAP1, TRPM4, TSPAN8
Column: tcr-15-10-756-supplementary.pdf-9-DUSP2

Genes (25): ANXA13, AXIN2, CAB39L, CANX, CERS6, CIRBP, CMTM6, DPEP1, ELF1, FKBP9, FNTA, GDA, GNG4, ITM2B, ITPR2, KBTBD2, KRT23, MACROH2A1, NDFIP2, PCMTD2, SMARCC1, TAX1BP1, TMX4, TRAM1, VPS36
Column: tcr-15-10-756-supplementary.pdf-10-TRA2A

Genes (24): ASPSCR1, BAMBI, CELF3, DPYSL2, HSPB1, MUCL1, N4BP2L2, PAM, PBX1, PTMS, QPRT, RALA, RPL11, RPL14, RPL15, RPL21, RPSA, SCD, SMIM14, SNTB1, STT3B, TPT1, TSC22D1, UPF3A
Column: tcr-15-10-756-supplementary.pdf-11-FILIP1L

Genes (26): ABHD2, APCDD1, ARGLU1, CBX3, CDA, CNN3, COMMD6, CTNNB1, GADD45A, GGH, GPR155, GTF2I, GTF3A, H1-0, IRS2, LAMP1, OXR1, PCCA, PRAC1, PROX1, SCRN1, SP5, SPRY2, STRIT1, TM9SF2, TMEM176B
Column: tcr-15-10-756-supplementary.pdf-12-PEG10

Genes (16): ATF3, BMP4, CDK6, CST1, CSTB, DACH1, DEFA5, DEFA6, DKK4, IFI6, KRT5, MACC1, NKD1, PRSS2, S100A4, SKAP2
Column: tcr-15-10-756-supplementary.pdf-13-NOTUM

Paper: PMC13743213
